Paper: PMC4252745
Source: Rummagene, which extracts columns of genes from supplementary tables. Genes are given as human symbols even where the study used another organism, and not in the table's order.

Column: v1.xml-Table_2-KIR_gene
Genes (11): KIR3DL1, KIR2DS2, KIR3DS1, KIR2DS1, KIR2DL1, KIR2DL3, KIR2DL2, KIR2DS3, KIR2DS5, KIR2DL5A, KIR2DL5B

Column: v1.xml-Table_3-Receptor
Genes (14): KIR2DS4, NCR3, KIR2DS1, KIR2DS2, KIR3DL1, KIR2DL2, KIR2DL1, KLRK1, KIR2DS3, KIR2DS5, KIR3DS1, KIR2DL4, KIR2DL3, KIR3DL2
